Gene lists read by software from the paper's tables and supplementary files (Rummagene). Names were converted to human gene symbols, whatever the organism studied; row order is not kept.

Genes (22): WNT1, RAD51AP1, STK33, XIRP2, PLOD2, XKRX, CNIH3, POLQ, DISC1, ZNF804A, PDE3A, TBC1D8B, STXBP4, SUCNR1, OTUD7A, OXTR, FAM167B, NUDT6, ALDH8A1, GTPBP6, C3orf52, CENPE
Column: Table2.pdf-1-L1TD1

Genes (31): TAS2R20, KLKB1, PARD3, ZNF709, CEP162, TRAPPC3L, STON1, RPGRIP1L, ATL1, TENM1, BATF2, TMEM255A, LACC1, DUS4L, CEP128, AKAP9, NEB, P2RY1, H2AC13, MMRN1, AKAP5, VEPH1, PLEKHH2, CEP290, AGBL3, CEP15, PRTFDC1, TET1, KIF20B, ZNF502, CCDC152
Column: Table2.pdf-2-TSC22D1-AS1

Genes (34): DTHD1, ETV7, RAB27B, GEN1, DNM3, SSPN, IRAK1BP1, DNM1, SLC6A4, BRCA2, HEMGN, XRN1, DENND1B, ANGPT1, LRRC1, RIF1, NEXN, PKHD1L1, JAKMIP2, CIP2A, CPLANE1, EXTL2, ARL17B, ELOVL6, LANCL3, ZNF644, TSHZ2, PCGF5, CD2AP, CCNA2, GOLGA4, DDX60, DYNC2H1, TTN
Column: Table2.pdf-3-ST8SIA6

Genes (40): SEPTIN4, MED12L, TAS2R4, CCDC14, FANCL, RAD50, VPS13A, SLFN14, BAG2, C4orf50, GBP3, MAP10, ZGRF1, CEP126, P2RY12, KBTBD6, SGO2, ZC3HAV1L, C18orf54, KLRC4, SSX2IP, PMS1, ATAD5, FAAP24, DGKH, ZNF680, IGF2BP3, GBP1, ZNF845, IGIP, ZBTB41, ATRX, ZNF260, ZNF850, GXYLT1, CFH, MAP9, AFF2, TBC1D32, ARAP2
Column: Table2.pdf-4-RBM41

Genes (37): SPDL1, EXOC5, ZDHHC21, LCORL, ZNF470, SYNE2, MANEA, MBNL3, YES1, BLTP1, ZNF782, AFAP1L2, GAPT, ZNF525, MYZAP, MOB1B, TRPC1, CEP350, SLC14A1, UTRN, BDP1, SLK, FKBP14, TRIP11, BEND2, FER, ZBTB20, GUCY1B1, ZNF33B, SACS, CNTRL, ENPP4, CSPP1, DAAM1, AVPR1A, DRICH1, ESCO1
Column: Table2.pdf-5-LINC00630

Genes (41): ATP11C, MYO6, KBTBD8, NAA15, ZNF235, TNNT3, ZNF354A, RORA, UPF3B, NRIP1, SLFN5, TASOR2, NCKAP1, CCDC154, PUS7L, XAF1, ZNF718, USPL1, UFL1, ARHGAP5, IKZF2, NPAT, SLC16A7, ZNF302, TMEM81, MKI67, NCOA7, SNAPC3, CCP110, SHPRH, SMARCAD1, RANBP2, ZMAT1, ZNF100, TFEC, KATNAL1, LMBRD2, VPS13C, ZNF546, NEK1, APOL6
Column: Table2.pdf-6-CHM

Genes (43): ZNF780B, IL6ST, BIRC3, TTC14, USP47, IFIH1, PSTPIP2, CALD1, CLDND2, CASP8AP2, LRRC40, NHLRC2, ZNF28, KIF21A, SASS6, CHD9, UEVLD, KTN1, PTPN4, MBNL2, GPRIN3, ENKUR, VPS50, ESF1, ZNF594, THOC2, BRCA1, LIG4, ALG10B, TRIM23, KLRF1, SMC4, CEP78, ZNF92, ZNF615, FMO4, PHLDB2, PTPN13, EEA1, ATR, CLOCK, KLF12, MIS18BP1
Column: Table2.pdf-7-ZNF528

Genes (39): ZNF605, ERAP2, STON2, SMC3, SRFBP1, KLRC3, EIF5B, FPGT, SCML1, SSB, ANKEF1, FKTN, TMF1, SPEF2, IBTK, PEX3, ROCK2, CD226, VRK2, STARD4, ZNF273, PDE5A, RECQL, GCC2, CUL5, MEST, UTP23, CWF19L2, LRP12, SOCS4, BRWD1, GOLGB1, TMEM161B, KPNA5, MPHOSPH10, DNAJB14, NKTR, CDK6, CHD1
Column: Table2.pdf-8-RSF1

Genes (40): MACF1, REL, CCDC66, AGL, ZNF654, DAB2, ASAP2, RGS1, NUP43, ZNF227, HYCC1, PRKACB, PIBF1, CD274, ITGAV, GPAM, PCM1, SESTD1, ZNF600, GUCY1A1, FAM135A, PANK3, CCDC186, USP34, LOC107985876, LSM8, TMX3, POLK, MTREX, TRMT13, CEP85L, CTNNAL1, CAMK4, LRRC58, ZNF354C, MYSM1, KRIT1, PIK3C2A, PURA, DNM1L
Column: Table2.pdf-9-LUC7L3

Genes (41): MYEF2, CEP295, ENPP5, PARP14, ZNF292, BBX, RO60, HCFC2, GBP4, USP16, DOP1A, LEPR, ANKRD36C, JRKL, PLCB1, SCAF11, AMY2B, DNAJC13, ERCC6L2, KLRC2, PNPT1, U2SURP, ZFP14, PDIK1L, ZHX1, ANK3, ZFC3H1, ANKRD26, TCAF1, KIF2A, SLC39A10, RPAP2, FCRL5, AKAP19, ZNF10, ZRANB2, TYW5, FMN1, ATM, CAVIN2, ZC3H13
Column: Table2.pdf-10-INPP4B

Genes (42): SMG1, ARHGAP21, ZNF800, ARL13B, SLFN12L, CCDC82, GUF1, ZNF518A, FRYL, NEMF, TOP2B, LARP4, PGGT1B, LHFPL2, ARHGAP18, ETNK1, CCDC91, GOLIM4, FAM111A, ACADSB, DENND4A, NIPBL, MEIS1, SMC5, PNMA3, BICD1, HSPH1, ZNF638, MAN1A2, CWC22, CMTM1, ZNF37A, CDC14B, ZNF721, RFC1, GIPR, HELB, DMXL1, RGS18, OPA1, GCLM, SMC6
Column: Table2.pdf-11-RESF1

Genes (41): USO1, TPR, ZBTB38, ZFP1, RPAP3, ZNF181, ZNF507, TYW3, C21orf91, EHBP1, RNF6, RTP4, PNISR, NOL8, PHACTR2, NBEAL1, PYHIN1, DHX36, ABCA5, ZNF107, SCAPER, ATP8A1, ATAD2B, PRPF40A, MAP4K5, RNPC3, SYNE1, CARF, UBA6, UTP15, KNTC1, ANKRD36, PIGF, N4BP2, AIM2, RBM26, PHC3, SETX, DPH6, LIMS1, ZBTB6
Column: Table2.pdf-12-CBWD5

Genes (42): LRBA, FRMD4B, ITGA4, TRNT1, AP4E1, MARCHF1, TIA1, NT5C3A, PIK3R1, MBNL1, ZNF141, AKAP11, SLC35A3, MYBL1, MITD1, LSM11, DCLRE1C, DEK, DIS3, GPR174, RUFY2, LEO1, FASLG, SOS1, UBA5, DBT, ADAM28, ITPR2, PAXBP1, TRIM59, PTPN22, KCNA3, OFD1, KLRG1, RBAK, SKIC3, PRP4K, USP8, MYO9A, AGAP9, OXR1, GPR171
Column: Table2.pdf-13-TTC3

Genes (42): KIFAP3, LNPEP, WRN, UBR1, DMTF1, GTF3C3, ELK4, SMIM13, JAK2, LPAR6, SCRN3, TASOR, ELOVL7, RBM27, CFAP97, YTHDC2, ZNF12, COG6, ZNF121, BRD10, RANBP6, TARP, DRC9, ZNF234, TRPM7, THEMIS, ZNF83, NR1D2, PPP2R2B, EPRS1, UBN2, DENND4C, MIA3, PLA2G12A, CPAP, DDHD1, GIMAP7, TC2N, ICE1, TTC33, RPE, CLEC2D
Column: Table2.pdf-14-MYCBP2

Genes (41): BLOC1S6, GAN, MGA, SBNO1, AP5M1, BIRC6, RAB3GAP2, SRSF11, SYTL2, CCAR1, SP140, SHTN1, DOCK10, SLF2, AZI2, ASH1L, TMOD2, NAA35, TUT4, PDS5A, TTC21B, TRIM22, RBM25, DCAF17, ZBTB26, WDFY1, ZNF766, CUL2, ARHGEF12, ANKIB1, C2CD5, METAP2, PARP11, ABCB1, DNAJC10, BPTF, ARFGEF1, GNPTAB, PIKFYVE, SECISBP2L, CROT
Column: Table2.pdf-15-ZMYM4

Genes (40): RABEP1, ALG13, KLHL3, FUBP1, SLC26A2, GK5, RHOU, MFAP3L, TTC13, TMEM184C, SLAMF7, GSAP, ZNF841, SKP2, CPSF6, TM2D1, EML4, EIF3A, PREPL, CD96, RASA1, NIT2, IPO7, BTN3A1, BTAF1, PPM1L, IREB2, ADAT2, PTPRM, CAND1, TGS1, ZC3H14, PARP15, HEATR1, STX17, DNAJC15, SEPTIN11, ZFP62, PRR14L, R3HCC1L
Column: Table2.pdf-16-POU2F1

Genes (43): PPP1R9B, DAD1, ANXA11, PPP1R10, SRXN1, MYO1F, FCGRT, MID1IP1, SENP1, S100A8, CLIC1, NCF2, PBXIP1, F2R, TRMT112, VAV1, NUP107, FRMD8, CCR1, MRPL49, RELT, SRGN, CNPY3, TNRC6A, LAMTOR5, MXD3, CBFA2T3, RNF149, FKBP8, RNF167, PATL2, SP140L, SRA1, F11R, IL1RN, C5AR2, GOLGA8A, COQ8A, ZKSCAN8, POLR2C, TPRG1L, SELENOK, SVIL
Column: Table2.pdf-17-LRRC8C

Genes (43): FLAD1, UBC, STK16, PELO, NOP10, APBB1IP, WDFY4, MMP9, STAT5B, ARRB2, PPCDC, VNN2, PDLIM7, APMAP, MTX1, GABARAP, ACTN1, GAB2, RAB5C, TFEB, JPT1, BID, FLOT1, TNIP1, PACSIN2, ELL, PNRC1, TYROBP, GRK6, THOC5, TNFRSF1B, ZNF746, JDP2, DOK3, PGD, DUSP2, HSPA1A, RCN3, ZNF324, RNF19B, H3-3B, GLB1, PILRA
Column: Table2.pdf-18-C3orf62

Genes (43): ZER1, MLF2, SLC12A9, CXCR2, ST3GAL2, PGAP6, XPO6, MAPK3, SAMD1, NATD1, NCF4, DAPK2, PGM1, LITAF, DNAJB9, KDM4B, TPI1, OAZ2, LILRB3, GNG7, ST6GALNAC2, STARD10, CCN3, SHKBP1, TPD52L2, RIN3, YPEL5, TFE3, RPS6KA1, B3GNT8, PINK1, RNF135, IFITM2, MSRB1, SLC39A1, VIM, MAP2K3, TMEM120A, TGFA, CSF3R, PPP4C, NAIF1, LRP10
Column: Table2.pdf-19-PSME3

Genes (43): ARAP3, S100A9, S100A11, DXO, FKBP1A, PRKACA, CCDC71L, LOC400499, QTGAL, RASGRP4, NARF, FCHO1, CD79A, DEDD2, LRRC4, KLF11, PPIF, CYTH4, IFNGR2, TREML2, PCIF1, SLC15A4, VSIR, LSP1, PLOD1, MOB3A, PPT1, GGT1, RPN1, RUBCNL, MAST3, RABAC1, PLPPR2, SIGLEC5, ZNF646, DNAJB12, RTN3, GNAI2, PXN, QPCT, RIPOR1, SPI1, RHOG
Column: Table2.pdf-20-CLTB

Genes (40): SLC43A2, DNTTIP1, NPTXR, PPP4R1, PPP1R18, DHX34, ZBTB7B, NEU1, ARL8A, LETM2, PCBP1, IRAG1, TUBB4B, ZFP36L1, GPR27, GPAT3, USB1, UBALD1, TALDO1, ALYREF, FRAT1, BTNL8, TKT, BCL3, PHC2, RNF26, NIBAN1, RHOB, ZDHHC4, SH2B2, NOTCH1, YIPF1, VASP, AQP9, CASS4, TOM1, COTL1, TNFRSF1A, NDE1, NFE2
Column: Table2.pdf-21-NFE4

Genes (42): RARA, LILRA2, ACSL1, NINJ1, LSR, CPPED1, LIMK2, DDIT3, LRG1, SLC11A1, UBE2R2, BRI3, CBX4, UBE2M, CNN2, ZNF768, FBXL12, ASGR2, MMP25, MBOAT7, MGAM, TSEN34, GPSM3, ARMC5, ATOSB, PLD3, XKR8, ICAM3, ACP3, SEMA4A, RBM47, SLC25A37, ZNF668, CANT1, HCAR2, HMOX1, ECE1, LSM10, NLRP12, AURKAIP1, FTL, MANSC1
Column: Table2.pdf-22-CPVL

Genes (38): SIRPA, PADI2, ZYX, IL1B, LSM2, TLR5, SCYL1, CHSY1, GNB2, LMTK1, CKAP4, JUND, LILRA5, RGL4, GRAMD1A, FUT7, FCER1A, FFAR2, CXCR4, B9D2, PTP4A3, BCL6, BAIAP2, MCEMP1, DNAJB1, FAM53C, TMEM216, S100A12, CEBPD, ERF, ATP6V0B, MKNK2, SGK1, CA4, CEACAM3, IL4R, ECSIT, TMEM141
Column: Table2.pdf-23-CDA

Genes (39): TECPR2, PANX2, FPR1, IMPA2, SPATA2, PLIN3, CXCR1, ANPEP, NANS, CYP27A1, TMEM45B, NECAB2, MYO7B, UBALD2, ZNF629, KRT23, ETS2, SLC15A3, ZDHHC18, HCK, METRNL, LPCAT3, S100P, CPA3, RGS2, TMEM88, SCN1B, RPH3A, CEBPB, FTH1, LRRC25, CD14, EXT1, TP53I11, PIM3, NR4A1, YRDC, FARS2, JMJD6
Column: Table2.pdf-24-ADGRE3

Genes (40): C5AR1, FBRS, KLF16, DYSF, IER3, MAPRE3, TESC, CPNE2, NFKBIZ, PLAUR, SERTAD1, TAGLN2, GLUL, ZNF784, TNFRSF10C, R3HDM4, NQO2, TNFRSF8, CHI3L1, KDM6B, FAM174A, SLC22A4, ITPRIP, PLB1, DDIT4, FRAT2, FLOT2, TTLL1, NECTIN1, PLK3, CDC42EP2, SOCS3, PHOSPHO1, MARCKS, CADM4, SLC2A3, PFKFB3, ZNF467, GLT1D1, EIF1
Column: Table2.pdf-25-C11orf49

Genes (35): HRH2, NR4A2, ZNF608, SLC29A3, ZFP36, SLC22A1, LOC112268067, JUN, THBD, DHRS13, GPX3, NFKBIA, DGAT2, CFAP45, AMPD2, H2AC19, ADGRE2, COL5A3, TUBA1A, PWP2, CD83, LGALS2, MIDN, ELAPOR1, ASF1B, SERPINA1, DRC12, WLS, TLE3, SRF, PKIG, SLPI, ZFAND2A, H2BC21, ARHGEF40
Column: Table2.pdf-26-ANXA3

Genes (31): PDK4, PPP1R15A, SDC2, ZNF394, MAFF, FCAR, TRIB1, MAK, RAB36, PGLYRP1, NRG1, KAZN, HP, FOS, BASP1, TRIM8, MYADM, NLRP6, CYSTM1, NFIL3, TGM3, PLK2, CFAP92, ADGRG3, BTG2, TNFRSF21, UBTD1, ST3GAL4, SAT1, TPPP3, ELF3
Column: Table2.pdf-27-RRP12

Genes (30): JUNB, SIGLEC12, CD1A, LOC102723996, DUSP1, RPP25, SMPDL3B, CATIP, NTN4, PGM5, TREM1, FFAR3, TNFRSF9, TP53INP2, DOK4, CCNJL, CNTNAP3, SFN, H2AC18, ADM, CSRNP1, RAB3A, ORM1, OTX1, CYB5D1, IER2, FOLR2, PROK2, MXRA8, ZNF628
Column: Table2.pdf-28-MIR23AHG

Genes (28): KL, MYBPH, INSC, DNAJB5, PTGS2, C17orf107, EGR2, MAP3K15, MAPK8IP2, HBEGF, LRRC46, H3C1, GALNT14, CXCL1, ITGB4, BIK, ACVRL1, EGR3, FSCN3, RFX2, MPP2, FOSL1, UBE2C, CXCL8, ALPL, CD177, ENTPD2, EFNA1
Column: Table2.pdf-29-LOC105373759

Genes (23): POU5F1, GPR17, RNF222, G0S2, SDS, EPCAM, ECRG4, DRC10, ENHO, B3GNT4, PRSS16, MADCAM1, SOX6, TBC1D3, PLAAT2, LOC112268070, FAM222A, COL1A1, LOC102724594, OR6K3, CCDC116, CFAP141, OSM
Column: Table2.pdf-30-EGR1

Paper: PMC12512047
